Paper: PMC5357111
Gene lists read by software from the paper's tables and supplementary files (Rummagene). Names were converted to human gene symbols, whatever the organism studied; row order is not kept.

Column: main.nxml--Symbol
Caption: genes: 18S ribosomal subunit, glyceraldehyde-3 phosphate dehydrogenase (GAPDH), glucose-6-phosphate dehydrogenase (G6PDH) and β-actin (BACT) (**Table 1**)  Primer sequences for the endogenous genes and for SOD1, SOD2, GPx, CAT and GR. From left to right: gene name, primer sequence and fragment size18SGAPDHG6PDHBACTSOD1SOD2GPxCATGR
Genes (5): CAT GAPDH H6PD SOD1 SOD2
